Paper: PMC10618919
Gene lists read by software from the paper's tables and supplementary files (Rummagene). Names were converted to human gene symbols, whatever the organism studied; row order is not kept.

Column: ol-26-06-14098.nxml--Marker_gene
Caption: risk score and marker genes of different immune cells was calculated. As presented in **Table II**  Correlation analysis between riskScore and marker genes of immune cells in The Cancer Genome Atlas-lung adenocarcinoma cohortCD3GCD3DCD3ECD2CD86CSF1RCCL2CD68IL10INOSIRF5COX2CD163VSIG4MS4A4AMRC1HLA-DPB1HLA-DQB1HLA-DRACD1CNRP1ITGAXFOXP3CCR8STAT5BTGFB1PD-1CTLA4LAG3TIM-3GZMB
Genes (28): CCL2, CCR8, CD163, CD1C, CD2, CD3D, CD3E, CD3G, CD68, CD86, CSF1R, CTLA4, FOXP3, GZMB, HLA-DPB1, HLA-DQB1, HLA-DRA, IL10, IRF5, ITGAX, LAG3, MRC1, MS4A4A, MT-CO2, NRP1, STAT5B, TGFB1, VSIG4
